Paper: PMC3742422
Gene lists read by software from the paper's tables and supplementary files (Rummagene). Names were converted to human gene symbols, whatever the organism studied; row order is not kept.

Column: 432_2013_1465_MOESM3_ESM.docx-0-Gene_Symbol
Caption: Supplementary material 3 (DOCX 22 kb)
Genes (130): ABAT, ACSM3, ACTBL2, ALDH6A1, ALYREF, AMN1, ANLN, APOL1, ARG2, ARL14, ARRDC4, ASMTL, ATP6V0A1, AURKA, AVEN, AVPI1, BAG2, BBS12, BRCA1, CALCOCO1, CCN2, CCNA1, CCNA2, CCND1, CCNE2, CD44, CDCA5, CDS1, CENPL, CHEK1, CNNM2, CPA4, CPD, CPM, CXCL8, CYP1A1, DCLK1, DIAPH3, EGR1, EIF4G2, EMP3, ENPP2, ENPP5, ESCO2, EXO1, FAM111A, FAM111B, FANCI, FBXO5, FOXM1, GDF15, GINS1, GM2A, GPR108, GRK5, GTF3C6, H1-5, H2AC21, H2AZ1, H2BC14, H2BC9, IFI35, IFIT2, IRAK1, ITGAX, KCTD16, KIF11, KIF23, KIF5C, KLHL24, LMNB1, MAD2L1, MCM3, MCM7, MELK, MKI67, MLF1, MMP14, MPDU1, MPP7, MYBL2, NCAM1, NCAPG, NCAPH, NDC80, NEIL3, NMI, NSMAF, NUF2, PAIP2B, PARM1, PBDC1, PBK, PGM2L1, PLK1, PLK4, POLA2, POLE2, PRC1, PTGR2, RAD51, RAD51AP1, RFPL4A, SAT1, SCPEP1, SERPINB7, SERPINI1, SHCBP1, SLC4A8, SMC4, SMIM14, SPAG5, SPC25, SYT11, TCP11L2, TENM1, TFRC, TLCD3A, TM4SF18, TNFRSF9, TOE1, TOR1A, TP53, TRIP13, TSPAN7, TYMS, UNG, VGF, WDR17, ZWINT
